Paper: PMC4865979
Source: Rummagene, which extracts columns of genes from supplementary tables. Genes are given as human symbols even where the study used another organism, and not in the table's order.

Column: bjc201694x1.docx-2-Nearby_genes
Caption: Click here for additional data file
Genes (43): AR CCHCR1 CTBP2 EBF2 EEFSEC EHBP1 FAM111A FARP2 FERMT2 FGF10 FOXP4 HNF1B IRX4 ITGA6 JAZF1 KCNN3 KRT8 LDAH LILRA3 LMTK2 MLPH MMP7 MSMB NKX3-1 NOTCH4 NUDT11 PDLIM5 RAD51B RFX6 SALL3 SHROOM2 SIDT1 SLC22A3 SLC25A37 SP8 TBX5 TERT TET2 THADA TRIM8 ZBTB38 ZGPAT ZNF652
